Paper: PMC1810324
Gene lists read by software from the paper's tables and supplementary files (Rummagene). Names were converted to human gene symbols, whatever the organism studied; row order is not kept.

Column: 1471-2105-8-56-S4.doc-0-Gene
Caption: bp. The samples of the other BSs (AP1, C/EBP, E2F, GATA1, GR, HNF1, HNF3, HNF**4**)  Additional File 4Training sample of the human ISGs annotated in the TRRD database. The table contains gene names, TRRD accession numbers, and information about the gene inducibility by IFNs  Click here for file
Genes (73): NDUFA13, IFI6, IL2RA, SP100, HLA-DRA, CCL5, HLA-B, FCGR1A, VEGFA, STAT2, HLA-DQB1, OAS1, HLA-DPB1, CXCL11, PML, IFITM1, SERPING1, VIM, CCL13, IFNA1, STAT1, TNF, PLCG1, IL1B, ISG15, CD74, LY6E, NFKB1, IFI16, IRF7, NCF1, CCL2, THBS1, MT2A, IL12B, WARS1, CCL7, IFNG, PIGR, PTAFR, NOS2, CXCL8, IDO1, IRF1, IL12A, IVL, CIITA, CCL3, CDKN1A, CFB, HLA-A, MX1, MMP3, IFIT1, FCGR3B, NCF2, HLA-DQA1, FAS, LGALS3BP, CYBB, ICAM1, HLA-DPA1, IFI44, IL2RB, VCAM1, GBP1, IRF2, IFIT2, CXCL10, KRT17, CCL11, CEACAM1, IL6
